Gene lists read by software from the paper's tables and supplementary files (Rummagene). Names were converted to human gene symbols, whatever the organism studied; row order is not kept.

Genes (1341): ABCA12 ABCA5 ABCA9 ABHD10 ABHD15 ABI1 ABRAXAS1 ABRAXAS2 ACADM ACADSB ACAP2 ACBD3 ACER1 ACER2 ACER3 ACSF3 ACSS2 ACTB ACVR1 ACVRL1 ADAM28 ADAMTS19 ADAMTS20 ADAMTSL3 ADCY6 ADRA1A AFG3L2 AGAP1 AGAP2 AGAP3 AGFG1 AGFG2 AHCYL1 AHCYL2 AIDA AIF1L AKAP11 AKAP13 AKAP9 AKIRIN1 AKIRIN2 AKTIP ALCAM ALPK3 AMMECR1L ANAPC16 ANKDD1B ANKRD10 ANKRD12 ANKRD13A ANKRD16 ANKRD29 ANKRD33B ANKRD44 ANKRD45 ANKS1B ANO1 ANO10 ANO4 ANO5 ANO6 ANO8 ANO9 ANP32E ANTXR2 AP1AR AP1G1 APBB2 APLNR ARAP1 ARAP2 ARB2A ARF1 ARFGAP2 ARHGAP19 ARHGAP23 ARHGAP27 ARHGAP31 ARHGAP32 ARHGAP36 ARHGAP6 ARID1A ARK2C ARL13B ARL6IP1 ARL6IP6 ARMC10 ARMC9 ARNT ARPP21 ARX ASAP1 ASAP2 ASAP3 ASCC3 ATAD2B ATF6B ATF7IP2 ATG2A ATL1 ATL2 ATL3 ATP2B1 ATP5MG ATP6V0D1 ATP6V1H ATRX ATXN2L ATXN7L1 AUH AUTS2 AVL9 AZI2 B3GAT2 BACE2 BACH2 BAK1 BASP1 BBX BCL10 BCL3 BCLAF1 BEND3 BEND6 BHLHA15 BHLHE22 BHLHE40 BLTP3B BNC2 BNIP3L BPNT1 BRI3BP BRIX1 BTBD9 BUB1 C2CD2 C2CD2L C2CD3 CABP5 CACNA1B CACNB2 CADM2 CADPS2 CALCA CALHM5 CALU CAMTA1 CAPN12 CASR CASTOR2 CASZ1 CAVIN4 CBX3 CCDC136 CCDC34 CCDC82 CCDC85A CCL28 CCT2 CD300LB CD300LG CD83 CD84 CDC40 CDC42BPA CDC42BPG CDC50A CDC73 CDCA2 CDH10 CDH2 CDHR1 CDK1 CDK11B CDK12 CDK13 CDK14 CDK16 CDK17 CDK18 CDK19 CDKAL1 CDKN1B CDS1 CDV3 CECR2 CELF1 CELF2 CELF3 CELF4 CELF5 CELF6 CEP170 CEP350 CERT1 CETN2 CGN CGREF1 CGRRF1 CHD1 CHST15 CHSY3 CHTF8 CHURC1 CIAO2A CILK1 CKB CLIP4 CLVS1 CLVS2 CNBP CNKSR2 CNN3 CNOT4 CNOT6L CNST CNTN1 CNTN4 CNTN5 CNTN6 COBL COBLL1 COL22A1 COL25A1 COPS2 COX16 CPEB2 CPLX1 CPNE3 CPNE8 CPPED1 CPSF7 CRB1 CRIM1 CRNKL1 CRPPA CSMD1 CSNK1A1 CSRNP1 CSRNP2 CSRNP3 CST7 CTBP1 CTTNBP2 CTXN3 CUL2 CWC15 CWC22 CWC25 CX3CR1 CXCR2 CYB5R4 CYLD CYRIA CYRIB CYTH1 CYTH3 CYTIP DBX2 DCAF10 DCAF12 DCAF15 DCAF17 DCAF5 DCAF6 DCAF7 DCAF8 DCLK2 DCP2 DDHD2 DDX10 DDX3X DDX4 DENND10 DENND4A DENND4C DENND5A DENND5B DERA DGCR2 DGKD DHCR7 DHDDS DHX33 DIPK1A DLG5 DLGAP1 DMD DMXL2 DNAJA1 DNAJB11 DNAJB14 DNAJB5 DNAJC11 DNAJC12 DNAJC21 DNAJC25 DNAJC27 DNAJC28 DNAJC3 DOP1A DPH1 DPYD DRAM2 DSTYK DTX3L DUSP22 DVL3 DYNC1LI2 DZIP1L E2F6 EARS2 EBF1 EDEM3 EEIG1 EEIG2 EFHC1 EGR3 EIF2AK4 EIF3A EIF4A1 EIF4B EIF4EBP2 ELL2 ELMO1 EML1 EML6 ENDOU ENO4 ENOX1 ENTREP2 ENTREP3 EP300 EPCAM EPHA3 EPHX3 EPOR ERCC4 ERFE ERI1 ERI2 ERI3 ERP29 ERP44 ESAM ESCO2 ESRP1 ESS2 ESYT1 ESYT2 ETNK1 EXOC5 EXOC6B EXOSC9 EZH1 FAABTP FAF2 FAM107A FAM107B FAM114A2 FAM117A FAM117B FAM120B FAM120C FAM124B FAM131B FAM133B FAM135A FAM135B FAM13A FAM13C FAM149A FAM151B FAM161B FAM163A FAM167A FAM168A FAM168B FAM169A FAM174A FAM184B FAM193A FAM199X FAM20B FAM20C FAM32A FAM3A FAM3C FAM43A FAM43B FAM53A FAM53B FAM53C FAM76B FAM78A FAM78B FAM81A FAR1 FAR2 FBRS FBRSL1 FBXL16 FBXL17 FBXL5 FCHSD2 FDX1 FERMT1 FGD4 FGF13 FHIP1A FHIP2A FHIP2B FIBIN FIGNL1 FKBP15 FMR1 FN1 FN3KRP FNIP2 FOXJ3 FOXK2 FOXN3 FOXO3 FOXP1 FOXP2 FOXR2 FRMPD4 FRY FSD1L FST FURIN G2E3 G3BP1 GABRA1 GABRA2 GALNT1 GALNT13 GALNT17 GALNTL6 GARIN1B GASK1B GCNT4 GDAP2 GFAP GIPC2 GIT2 GKAP1 GLYR1 GNL1 GON4L GORAB GPATCH8 GPC3 GPCPD1 GPD2 GPN1 GPN2 GPR155 GPR158 GPR75 GREB1L GRIN1 GRIN3A GRIP1 GRM5 GRM6 GSDMA GTF2A2 GTF2I GUCY1A2 GUF1 GUSB GXYLT1 GXYLT2 HAO2 HARBI1 HCN1 HDAC4 HDAC9 HEBP2 HECTD1 HECW2 HELLS HEPACAM2 HERC1 HIF1A HIP1 HIVEP3 HMBOX1 HMCN1 HMG20A HMGCS1 HMGN3 HMGXB3 HMGXB4 HNF4G HNRNPA3 HNRNPAB HNRNPD HNRNPF HNRNPH2 HNRNPH3 HNRNPK HNRNPM HNRNPUL2 HOXA1 HPGDS HSF2BP HSPA13 HSPA5 HTR2C HTT HYCC1 HYCC2 ID4 IDO1 IFFO2 IGDCC3 IGDCC4 IGF2BP2 IGF2BP3 IGSF10 IKBIP IL15RA IL1RAP IL33 ILF2 IMMT IMPACT INO80 INO80C INPP4A INPP5A INPP5F INPP5J INPP5K INSYN2B INTS10 INTS6L IP6K1 IPCEF1 IPO5 IQCE IQCJ IQGAP1 IREB2 IRF2BP2 IRF6 IRS4 ISM1 ITGA5 ITGA6 ITPR2 ITPRIPL2 ITSN2 JAKMIP2 JAKMIP3 JAZF1 JMJD1C JMY KALRN KAT2B KBTBD11 KBTBD13 KBTBD2 KCNJ12 KCNJ3 KCTD1 KCTD18 KDM1A KDM1B KDM2A KDM2B KDM3A KDM3B KDM4A KDM4B KDM5A KDM5B KDM6A KDM6B KHDRBS1 KHNYN KIDINS220 KIF13A KIF24 KIF27 KIF3B KIRREL3 KLHDC10 KLHDC2 KLHL25 KLHL29 KLHL36 KLHL9 KREMEN1 KRIT1 KRT81 KYNU L3MBTL4 LARGE1 LARP1 LARP4B LARP7 LBR LCLAT1 LDHA LDLRAP1 LEF1 LGR5 LGSN LHPP LIMCH1 LIMD1 LIN28A LIPT2 LPCAT3 LPL LPP LRATD1 LRATD2 LRCH1 LRGUK LRIG2 LRIG3 LRP6 LRRC28 LRRC38 LRTM1 LTB4R2 LUC7L3 MAB21L2 MADD MAGI2 MAGI3 MAGT1 MAK16 MAML2 MAML3 MAN2A2 MANEA MAP2K7 MAP3K7 MAP3K9 MAPK8 MAPK8IP3 MARVELD1 MAST3 MAST4 MAT2B MATN2 MAVS MAX MBLAC2 MBNL1 MCTP1 MDGA2 MDN1 MEAF6 MECOM MED12L MED13L MED14 MEF2C MEF2D MEGF6 MEGF8 MEIS2 MEMO1 METTL13 MEX3B MFF MFSD2A MFSD6 MGAT5 MGST1 MIA3 MICAL3 MIER3 MIGA1 MIGA2 MINDY2 MINDY3 MINDY4 MIOS MITF MLEC MLF2 MLLT3 MME MMGT1 MMP16 MON2 MORC3 MORC4 MORN4 MOSPD2 MPDZ MPP7 MPPED2 MPRIP MRPL15 MRTFB MS4A2 MSH2 MSL1 MSL2 MSRA MTA3 MTM1 MTOR MTSS1 MTSS2 MTUS2 MTX3 MXD1 MYCN MYEF2 MYH9 MYL9 MYO18B MYO19 MYO1B MYO9A NAA11 NAA15 NAA25 NAA40 NAA50 NACC1 NACC2 NALF1 NAV2 NBR1 NCEH1 NCKAP5 NCKAP5L NCOA1 NCS1 NDRG4 NDUFAF4 NEDD1 NEDD9 NEIL3 NEO1 NETO1 NEURL1B NEURL4 NEUROD1 NF1 NFAT5 NFE2L2 NFIB NHLH2 NHP2 NHSL2 NINL NIPAL1 NIPAL3 NIPAL4 NIPBL NKD1 NKTR NLRC5 NMB NNT NOL4 NOVA1 NPC1 NPHP3 NPM1 NPRL3 NPTXR NR2C2 NR4A2 NRCAM NRP1 NRXN1 NSA2 NSD2 NTAQ1 NTF3 NTM NUAK2 NUCB1 NUP153 NUP98 NWD1 OLFML3 OPHN1 OPN1SW OSBPL1A OSBPL3 OSBPL5 OTUD3 OTUD5 OXR1 OXSR1 P4HA2 PABIR1 PABIR2 PAFAH1B1 PAIP2 PALS1 PAN2 PAPOLA PARM1 PARP10 PAX3 PCBD1 PCDH11X PCDH17 PCDH18 PCDHA1 PCDHA10 PCDHA11 PCDHA12 PCDHA2 PCDHA3 PCDHA4 PCDHA5 PCDHA6 PCDHA7 PCDHA8 PCDHA9 PCDHAC1 PCDHAC2 PCDHGC3 PCMTD2 PCSK5 PCSK6 PDCD10 PDCL PDE12 PDE4B PDE4D PDE5A PDGFRA PDIA6 PDP1 PDP2 PDSS1 PGAM1 PGAP3 PGRMC1 PGRMC2 PHACTR2 PHC3 PHETA1 PHETA2 PHF14 PHF6 PHIP PHLPP1 PHLPP2 PI4KA PID1 PIGN PIGZ PIK3C2B PIK3CA PIK3CG PIKFYVE PIR PITX2 PKDCC PKHD1 PKN2 PKNOX2 PKP4 PLAAT3 PLBD2 PLCB1 PLEC PLEKHA6 PLEKHH1 PLEKHM3 PLG PMEPA1 PNP POC1B PODXL2 POLR1A PPARGC1A PPAT PPFIA1 PPFIA4 PPIP5K1 PPIP5K2 PPM1A PPP1R12C PPP1R3B PPP2R3A PPP4R2 PRC1 PRDM15 PREX1 PRKCB PRKD1 PRLR PRP4K PRR5 PRR5L PRRG1 PRRT4 PRUNE2 PSMB11 PSMD10 PSRC1 PTAR1 PTBP2 PTER PTPN13 PTPN2 PTPN22 PTPRK PTPRN2 PWWP2A PXDN R3HDM1 RAB11FIP2 RAB11FIP3 RAB21 RAB3C RAB3GAP2 RAD18 RALB RALGAPA1 RALGAPA2 RANBP17 RAP1A RAP1B RAP1GAP2 RAPGEF4 RAPGEF6 RASD2 RASGEF1A RBBP8 RBM20 RBM26 RBM27 RBM3 RBM33 RBM41 RBM4B RBMS3 RCHY1 REEP2 RELN REM1 REPS2 RER1 RETREG1 RETREG2 RETREG3 RETSAT REV3L RFWD3 RFX3 RFX6 RFX7 RGS12 RGS7 RHOT1 RICTOR RIMKLA RIMKLB RIOK1 RIOK2 RIOX2 RIPOR2 RLIM RMND5A RNF103 RNF111 RNF114 RNF149 RNF150 RNF157 RNF169 RNF19A RNF19B RNF222 RNF41 RNMT ROBO2 ROCK1 ROCK2 ROR1 RORA RPAP1 RPRD1A RPRD1B RPRD2 RPTOR RRAS2 RRP7A RSF1 RSPH4A RTN4 RYR3 S1PR1 S1PR2 S1PR3 SACK1D SACK1F SACK1G SACK1H SALL2 SATL1 SBF2 SCLT1 SCN1A SDC2 SDR42E1 SDR9C7 SEC14L1 SEC24D SEC62 SECISBP2L SEL1L3 SELENOI SEMA3A SENP6 SERINC1 SERP1 SERPINB2 SERPINB5 SF3B1 SFRP1 SGCD SGIP1 SGMS1 SH2D4A SH3GLB1 SH3PXD2A SH3RF3 SH3TC2 SHB SHISA6 SHISA7 SHISA9 SHKBP1 SIGMAR1 SIK1 SIKE1 SINHCAF SIRAL1 SIRAL2 SIX4 SKIC3 SLC12A3 SLC12A6 SLC17A9 SLC1A1 SLC1A2 SLC25A26 SLC25A27 SLC25A42 SLC26A7 SLC30A3 SLC35B2 SLC35D3 SLC35E2B SLC35F4 SLC37A1 SLC39A6 SLC39A9 SLC43A2 SLC43A3 SLC45A1 SLC48A1 SLC8A3 SLC9A2 SLC9A6 SLC9A8 SLF2 SLIT2 SLITRK4 SLITRK5 SLK SLTM SMAGP SMAP1 SMARCA2 SMG1 SMG6 SNAI2 SNRNP40 SNRNP48 SNRPA1 SNX13 SNX18 SOBP SORBS2 SOS2 SOX10 SOX5 SOX6 SP4 SPART SPAST SPATA13 SPATA6 SPATS2 SPATS2L SPDYA SPNS2 SPRED1 SPRY3 SRCIN1 SRF SRP72 SRRM1 SRRM2 SSBP2 SSH2 SSX2IP ST6GALNAC6 ST7 STAG1 STAG2 STARD3NL STAU1 STIM1 STING1 STK17B STK32B STRADB SUN1 SUN2 SV2C SVIP SYDE1 SYDE2 SYN3 SYNE2 SYNGR3 SYNJ1 SYNM SYNPO2 SYVN1 TAB1 TAB2 TAB3 TADA1 TAF4B TAFA1 TAFA2 TAFA4 TAFA5 TAGAP TAGLN TBC1D30 TBK1 TBX15 TBX22 TCEANC TCF7L1 TCF7L2 TDRD5 TDRD6 TDRD7 TEAD1 TECPR1 TECPR2 TENT4B TENT5B TENT5C TENT5D TET1 TET3 TGOLN2 THEMIS THSD7A TLCD3B TMBIM6 TMCC1 TMED7 TMEFF1 TMEFF2 TMEM106B TMEM127 TMEM132C TMEM150A TMEM150C TMEM200A TMEM216 TMEM218 TMEM219 TMEM220 TMEM229A TMEM229B TMEM72 TMF1 TMOD3 TMTC2 TMX1 TMX3 TMX4 TNC TNFRSF19 TNIK TNKS2 TNPO2 TNPO3 TNS1 TOGARAM1 TOMM5 TOMM6 TOP1 TOPBP1 TOR1AIP2 TOX TPBG TRANK1 TRAPPC10 TRAPPC9 TRDN TREML1 TRIM6 TRIP11 TRMT112 TRMT61A TRNP1 TRPC3 TRPC4 TRPC6 TRUB1 TSLIG3A TSNAX TSPO2 TSPYL1 TSPYL5 TSTD2 TTBK1 TTC13 TTC19 TTC39B TTPAL TUBGCP4 TXNL1 TYSND1 UBAP2L UBE2L3 UBE2QL1 UBE4A UBL3 UBLCP1 UBN2 UBR1 UBR3 UBR7 UBXN1 UBXN10 UBXN2A UBXN2B UBXN7 UGGT1 UGGT2 UGT1A1 UGT1A10 UGT1A5 UGT1A9 UHRF2 UIMC1 ULK3 UNC5CL UNC5D UNC79 UNC80 UQCRFS1 URGCP URM1 USP19 USP24 USP25 USP3 USP34 USP42 UTP23 UTRN VAMP4 VAMP7 VANGL1 VASH1 VAT1L VAV3 VCPIP1 VGLL3 VHL VIM VMAC VOPP1 VPS13B VPS13D VSIG10 VTCN1 VWA5B2 VWC2L VWDE WARS1 WDFY3 WDR33 WDR64 WDR7 WDR73 WDR81 WHAMM WIPF3 WLS WNK1 WNK2 WNK3 XRCC4 YTHDC1 YTHDC2 YWHAE ZBTB10 ZBTB11 ZBTB20 ZBTB49 ZBTB6 ZBTB8A ZBTB8B ZC3H11A ZC3H12D ZC3H15 ZC4H2 ZFC3H1 ZFHX4 ZFP36L1 ZFP36L2 ZFP91 ZGLP1 ZMAT4 ZMIZ1 ZMYM2 ZMYND8 ZSCAN18 ZSWIM6
Column: mmc2.xlsx-D3-2-Gene
Caption: Supplementary material

Genes (973): ABCA5 ABCC9 ABCG4 ABHD6 ABRAXAS1 ABRAXAS2 ACADM ACAP2 ACER1 ACER2 ACER3 ACTR10 ACTR2 ADAMTS20 ADAMTS6 ADAMTSL3 ADARB2 ADD2 ADRA1A AGAP2 AGFG1 AGFG2 AHCYL2 AKIRIN1 AKIRIN2 AMOT ANAPC16 ANKIB1 ANKRA2 ANKRD16 ANKRD29 ANKRD33B ANKRD44 ANKRD45 ANKS1B ANLN ANO4 ANO5 ANO6 ANP32E ANTXR1 ANXA3 AP1G1 AP2A2 APBB1IP APBB2 APLNR APOL6 ARAF ARAP1 ARAP2 ARB2A ARHGAP23 ARHGAP26 ARHGAP31 ARHGAP36 ARHGAP45 ARK2C ARMC10 ARMC8 ARPP21 ARVCF ARX ASAP1 ASB3 ASCL4 ASPG ASPH ASTN2 ATF2 ATF6B ATF7IP2 ATL1 ATL2 ATL3 AVL9 B4GALNT1 BACE1 BASP1 BAZ1A BCL11A BCL2L11 BCL2L15 BEGAIN BEND3 BHLHA15 BHLHE22 BHLHE23 BHLHE40 BLTP3B BNIP2 BOD1L1 BRIX1 BRWD3 BTBD9 BTG4 C1QTNF6 C2CD2L CACNA1B CACNB2 CADPS2 CALHM4 CAPN7 CAPS2 CASTOR2 CC2D2A CCAR1 CCDC127 CCDC148 CCDC34 CCDC82 CCDC85A CCL28 CCR2 CD2AP CD300LD CD84 CDC40 CDC42BPA CDC45 CDC73 CDK11B CDK12 CDK14 CDK16 CDK17 CDK18 CDK19 CDKN1B CDNF CEBPA CECR2 CELA1 CELF1 CELF2 CELF5 CEP120 CEP350 CERT1 CGN CGREF1 CHD5 CHORDC1 CHST5 CHTF8 CINP CLCC1 CLVS1 CLVS2 CNBP CNGB1 CNOT4 COL20A1 COL25A1 COL6A6 COX16 CP CRK CRKL CROT CRPPA CRYBG3 CSRNP1 CSRNP2 CTAG2 CTSC CTU1 CUL2 CWC22 CWC25 CXCR2 CYB5R4 CYB5R5 CYRIA CYRIB CYTH1 CYTH3 CYTIP DACH2 DCAF10 DCAF12 DCAF12L1 DCAF15 DCAF17 DCAF5 DCAF7 DCAF8 DCP2 DDHD2 DDO DDX59 DEFB1 DENND10 DENND4A DENND4C DENND5A DENND5B DEPDC1 DERA DGKD DHODH DLG5 DLGAP1 DLX3 DLX5 DMXL2 DNAJB11 DNAJB14 DNAJC1 DNAJC25 DNAJC3 DNM2 DOCK10 DOP1A DOT1L DPH1 DRAM1 DRAM2 DSTYK DYDC1 EDDM3B EEIG1 EEIG2 EIF2AK4 EIF4A1 EIF4G3 ELAVL2 ELL2 ELOVL2 EML6 ENO4 ENTPD6 ENTREP1 ENTREP2 ENTREP3 EPHX3 EPS15L1 ERFE ERI1 ERI3 ERLEC1 ERP44 ESAM ESS2 ESYT1 ESYT2 ETNK1 EWSR1 EXD1 EXOC6B EXOG EXOSC9 F2RL1 FAF2 FAM107A FAM107B FAM110C FAM114A2 FAM117A FAM117B FAM120B FAM120C FAM124B FAM131B FAM133B FAM135B FAM13A FAM13C FAM149A FAM151B FAM156A FAM161B FAM162A FAM163A FAM167A FAM168A FAM168B FAM169A FAM171A1 FAM174A FAM184B FAM199X FAM20B FAM32A FAM3A FAM3C FAM43A FAM43B FAM53C FAM76B FAM78A FAM89A FAR2 FBRSL1 FBXL5 FBXW2 FDX1 FERMT1 FHIP1A FHIP2A FHIP2B FILIP1L FN3KRP FNIP2 FOXJ3 FOXO3 FOXS1 FRMD4B G2E3 GABPB1 GABRA1 GADL1 GAL3ST2 GALNT7 GARIN1A GATAD1 GCNT4 GFAP GFM2 GHRHR GIMAP5 GJC3 GLCE GMCL2 GNL1 GOLIM4 GON4L GPCPD1 GPD2 GPR155 GPR75 GREB1L GRIA3 GRIN1 GRIP2 GRXCR2 GSDMA GSDME GSE1 GSPT1 GTF3C4 GUF1 GUSB GXYLT1 GXYLT2 H3-3A HAT1 HAUS2 HBS1L HGF HHLA1 HJURP HLCS HMBOX1 HMGCS1 HMGXB3 HMGXB4 HNRNPAB HNRNPD HNRNPF HNRNPH2 HNRNPH3 HNRNPR HNRNPUL2 HPGDS HPSE2 HSF2BP HSPA13 HSPA5 HYCC2 IDO2 IGDCC3 IGDCC4 IGSF10 IHO1 IKBIP IL18R1 IMMT INO80 INO80C INO80E INPP4A INPP5A INPP5E INPP5J INPP5K INSYN2A INSYN2B INVS IP6K2 IPCEF1 IPO5 IQCJ IRAK3 IREB2 IRF1 ITGA6 ITGAV ITGAX ITPR2 ITPRIPL1 JAKMIP3 JMY KALRN KAT2B KBTBD13 KCTD18 KDM1B KDM2A KDM2B KDM3A KDM3B KDM4B KDM5A KDM5B KHNYN KIAA1217 KIDINS220 KIF3B KIF9 KLHDC2 KLHL29 KLHL38 KRIT1 KYNU LARP1 LARP4 LCLAT1 LCMT2 LEF1 LEKR1 LILRA5 LIMS1 LIMS2 LIN28A LINGO3 LIX1L LLPH LPCAT3 LPP LRATD1 LRATD2 LRCH4 LRGUK LRIG2 LRP6 LRRC14B LRRC2 LRRC28 LRRC38 LRRC56 LRRC66 LRRIQ3 LRRN4 LRRN4CL LRTM1 MAGT1 MAK16 MAML2 MAMSTR MAN2A2 MANBA MAP3K9 MAPK10 MAPK8 MAPK9 MARVELD1 MAST4 MAVS MBD4 MED12L MEF2C MEGF8 MEIS1 MEIS2 MEST METTL13 MEX3B MFF MFSD2A MFSD2B MIA3 MICAL3 MIGA1 MIGA2 MINDY2 MINDY3 MINDY4 MIOS MITF MLEC MLF2 MLST8 MMRN1 MORN4 MPP7 MPPED2 MPRIP MRI1 MRPL3 MS4A18 MS4A2 MSL1 MSL2 MTA3 MTDH MTFR1 MTHFD2L MTM1 MTOR MTSS2 MTUS2 MTX3 MUL1 MXD1 MYO19 MYO1B MYO1H MYO9A MYO9B MYOF N4BP1 NAA11 NAA15 NAA16 NAA40 NAA50 NACC1 NACC2 NAF1 NALF1 NBR1 NCEH1 NCKAP5 NCKAP5L NCOR1 NDP NDUFAF4 NEO1 NEURL3 NEURL4 NEUROD1 NF2 NFIB NHSL2 NINL NIPAL1 NIPAL3 NIPAL4 NIPBL NKAIN1 NKAIN3 NKX2-2 NKX6-3 NLK NOL9 NOVA1 NPRL3 NPTXR NR2C2 NR4A2 NR5A2 NRCAM NRM NRP1 NSD2 NSMCE2 NTAQ1 NTN3 NTNG1 NUDT13 NUP98 NWD1 ODF2 OPN4 OSBPL1A OSTC OTULINL OXSR1 P2RY1 PABIR2 PACRGL PAIP2 PAN2 PARM1 PARP10 PATJ PATL1 PATZ1 PCDH11X PCDH15 PCDH17 PCDHA1 PCDHA10 PCDHA11 PCDHA12 PCDHA2 PCDHA3 PCDHA4 PCDHA5 PCDHA6 PCDHA7 PCDHA9 PCDHAC2 PCDHGC3 PCSK5 PDCD1 PDE12 PDE5A PDK1 PDP1 PDP2 PDSS2 PFAS PGRMC2 PHACTR3 PHC3 PHETA2 PHF14 PHLPP2 PI4KA PID1 PIK3CG PIK3R6 PIKFYVE PIMREG PITPNA PITX2 PKDCC PKN2 PLA2G15 PLAAT3 PLBD2 PLCB1 PLCH1 PLCXD1 PLD6 PLEC PLEKHA7 PLEKHB2 PLEKHM3 PLIN3 PLIN4 PLN PMEPA1 PNOC PNP POC1A POC1B POGZ POLR1B POU2F1 PPAT PPFIA1 PPFIBP2 PPIP5K2 PPM1B PPP2R3A PPP3CB PPP4R4 PRDM15 PRDM2 PRKCB PRKD3 PRLR PRP4K PRR5 PRR5L PRRG1 PRSS41 PRUNE2 PTCHD3 PTPN11 PTPN13 PTPN2 PTPRK PUSL1 PWWP2A PXDN PYROXD2 QRFPR QTMAN RAB11FIP3 RAB34 RAB3GAP2 RAD1 RAD18 RAD52 RALGAPA1 RALGPS2 RAMAC RAPGEF6 RASAL3 RASD2 RASGEF1A RBBP8 RBM15 RBM3 RBM41 RET RETREG2 RETREG3 REXO2 RFLNB RFX3 RFX7 RHOT1 RICTOR RIMKLA RIMKLB RINL RIPOR2 RLIM RNF114 RNF145 RNF157 RNF168 RNF19A RNF19B RNF222 RNLS RORA RP1 RPF1 RPF2 RPRD1A RPRD2 RPS3 RRP8 RSF1 RSL24D1 RSPH4A RTF1 RUFY3 S1PR1 S1PR3 SAAL1 SACK1D SACK1F SACK1G SACK1H SCMH1 SCRN3 SDR9C7 SEC62 SECISBP2L SEL1L3 SELENOI SEMA3A SERP1 SGCA SGSM2 SH3RF2 SH3RF3 SHISA7 SHISA9 SHISAL2B SHLD2 SIGMAR1 SIK1 SIKE1 SINHCAF SIPA1L1 SIRAL2 SKA1 SLC11A2 SLC13A4 SLC15A5 SLC17A9 SLC22A15 SLC22A6 SLC25A19 SLC2A13 SLC30A3 SLC35D3 SLC35E2B SLC39A2 SLC39A8 SLC39A9 SLC48A1 SLC66A3 SLCO2A1 SLF2 SLK SLMAP SLTM SMG1 SMOX SNAI2 SNAP47 SNRNP40 SNTN SNX11 SNX18 SORBS2 SOS2 SOX5 SP4 SPART SPATA13 SPATA17 SPATS2L SPESP1 SPINK14 SPOCK1 SPRY3 SRCIN1 SRD5A3 SRP72 SSBP2 SSH2 ST7L STAG2 STAT2 STAT3 STING1 STRADB SUN1 SUN2 SYDE1 SYN3 SYNGR1 SYNJ1 SYNM SYT6 TAB2 TAB3 TADA1 TADA3 TAF4B TAFA1 TAFA3 TAGAP TANK TARS2 TAX1BP3 TBC1D16 TBC1D19 TBC1D24 TBC1D30 TCEAL7 TCF7L1 TCF7L2 TDRD3 TDRD5 TECPR1 TECPR2 TENT4A TENT4B TENT5B TENT5D TERF1 TET1 TET3 TFG TFPI TGOLN2 THEMIS TKTL2 TLCD1 TLE1 TMC1 TMCC1 TMED7 TMEM101 TMEM108 TMEM200A TMEM216 TMEM220 TMEM229A TMEM229B TMEM72 TMEM8B TMX3 TMX4 TNFRSF10B TNIK TNKS2 TNRC18 TNS1 TOGARAM1 TPBG TPM1 TRAK1 TRANK1 TRAPPC10 TRAPPC9 TRIM24 TRIM45 TRIP11 TRMT2B TRPC4AP TRPC6 TSLIG3A TSPO2 TSPOAP1 TSTD2 TTC34 TTC39B TTPAL TUB TUBGCP6 TXNDC11 UBA2 UBAP2L UBE2QL1 UBN2 UBQLN2 UBR4 UBR7 UBTFL1 UBXN10 UBXN2A UBXN2B UBXN8 UGGT2 UGT1A1 ULK3 UNC80 URGCP USP19 USP24 USP25 USP3 USP34 UTP23 UTRN VAMP7 VAT1L VHL VIM VLDLR VMAC VOPP1 VPS13B VPS13D VSIG10 VWA5A VWA5B2 VWCE VWDE WDFY4 WDR25 WDR33 WDR73 WDR81 WHAMM WNK1 WNK3 WNT5A YTHDC2 YWHAE ZBTB10 ZBTB11 ZBTB24 ZBTB42 ZBTB46 ZBTB6 ZBTB8A ZBTB8B ZDHHC18 ZFC3H1 ZFP90 ZFP92 ZFR2 ZFTRAF1 ZKSCAN3 ZMYM2 ZNHIT6 ZNRF2 ZNRF3 ZUP1 ZYX
Column: mmc2.xlsx-D2-1-Gene
Caption: Supplementary material

Paper: PMC5537373
